Source: Rummagene, which extracts columns of genes from supplementary tables. Genes are given as human symbols even where the study used another organism, and not in the table's order.

Genes (5): SSTR1 SSTR2 SSTR3 SSTR4 SSTR5
Column: 1756-9966-28-77.nxml--Gene_name
Caption: extracted using the RNAgents® Total RNA Isolation System (Promega) according to Chomczynski and Sacchi [**1**]  Primers used for SSTRs, opioid receptors and β-actin amplification by PCRβ-actinSSTR1SSTR2SSTR3SSTR4SSTR5MOP-RKOP-RDOP-R

Paper: PMC2698864
